Paper: PMC10796092
Gene lists read by software from the paper's tables and supplementary files (Rummagene). Names were converted to human gene symbols, whatever the organism studied; row order is not kept.

Column: AD-15-1-421-s.pdf-0-symbol; AD-15-1-421-s.pdf-0-hgncid; AD-15-1-421-s.pdf-0-ensgstable
Genes (41): GLS2, MAPK14, DPP4, CDKN2A, BECN1, ATG13, ACO1, ATG7, WIPI2, ULK1, KEAP1, GOT1, ATG4D, SLC38A1, ALOX15, SLC1A5, GABARAPL2, ACSL4, PEBP1, NCOA4, ULK2, FLT3, TFRC, BID, LPCAT3, SNX4, GABARAPL1, TFR2, HMOX1, PIK3CA, ATG5, ATG16L1, TF, MAP1LC3A, SAT1, WIPI1, SCP2, TP53, ATG3, ALOX5, IREB2

Column: AD-15-1-421-s.pdf-1-ELAVL1; AD-15-1-421-s.pdf-1-HGNC_3312; AD-15-1-421-s.pdf-1-ENSG00000066044
Genes (42): NR1D2, TAFAZZIN, PEX10, LPIN1, ANO6, HIF1A, HILPDA, MAP3K11, ALOX12, LIG3, IL6, BRD7, ZEB1, MTDH, IFNA6, EGLN2, IFNG, HMGB1, SLC39A14, MIOX, ATF4, IFNA4, TBK1, TSC1, CTSB, IFNA8, IFNA1, BACH1, DNAJB6, NR1D1, IFNA5, LGMN, POR, EPAS1, FBXW7, IFNA7, IL1B, SIRT1, SLC25A28, PANX1, IFNA2, YY1AP1

Column: AD-15-1-421-s.pdf-2-IFNA10; AD-15-1-421-s.pdf-2-HGNC_5418; AD-15-1-421-s.pdf-2-ENSG00000186803
Genes (40): GJA1, SLC3A2, TRIM21, KMT2D, IFNA14, TP53, HSPB1, SQSTM1, GCLC, PGRMC1, KDM6B, MIB2, IFNA17, RB1, CFL1, NQO1, MAP3K14, IFNA16, HSPA5, ALOXE3, PIEZO1, NFE2L2, KDM5C, HSF1, FTH1, DPEP1, FANCD2, USP11, NOX4, IFNA13, IFNA21, CCDC6, IDO1, GPX4, PPARG, EGR1, FTMT, HMOX1, SLC7A11, MT1G

Column: AD-15-1-421-s.pdf-3-HELLS; AD-15-1-421-s.pdf-3-HGNC_4861; AD-15-1-421-s.pdf-3-ENSG00000119969
Genes (40): TF, GLRX5, SCD, PLIN2, AIFM2, NOS2, SLC16A1, ASAH2, PPP1R13L, NF2, PLA2G6, HCAR1, TXN, PIR, FZD7, ZFP36, RELA, BMAL1, PARK7, SLC40A1, TMBIM4, HIF1A, ALDH3A2, TFRC, MTOR, CHMP5, IDH2, VDR, CDH1, FXN, STAT3, FNDC5, ACOT1, CBS, JUN, OTUB1, SESN2, CHMP6, FGF21, CAV1

Column: AD-15-1-421-s.pdf-4-TYRO3; AD-15-1-421-s.pdf-4-HGNC_12446; AD-15-1-421-s.pdf-4-ENSG00000092445
Genes (18): ECH1, ADIPOQ, ENO3, PRDX6, SMPD1, RICTOR, TERT, SIRT2, CHMP1A, MS4A15, PPARD, SOX2, ADAMTS13, MLST8, PROK2, PRR5, FURIN, MAPKAP1
